Paper: PMC11402317 (part 2 of 2)
Gene lists read by software from the paper's tables and supplementary files (Rummagene). Names were converted to human gene symbols, whatever the organism studied; row order is not kept.

Column: mmc4.xlsx-Sheet1-Unnamed_1
Genes (590): DMXL2 WASHC2C MIGA1 COA7 OMA1 EIF2S1 LENG9 VAMP8 JPH1 GPAT4 U2AF1 PEG3 WASHC2A VMP1 NTHL1 PPP1R15B FNIP1 FGF14 RAB5B TMEM161A TMED8 PLOD2 TMX1 SLC30A6 WASHC1 VPS33B RBM18 SUN2 ZC3HAV1 EMC3 ZNF593 GOSR2 DHX57 HAPLN1 FNIP2 KIF16B CORO1A PLEKHM2 ACBD3 AUP1 SNX14 AKAP12 PIGS KAT2A GLS2 HCAR1 ZDHHC8 BLOC1S2 CSPG5 RGP1 MDM2 SFRP4 RRAGC HNMT SLC22A3 PLEKHM1 DRAM1 TAPT1 KRT6A PPM1G SLC6A15 KCNN3 FKBP15 PLAGL2 GOLGA4 ACIN1 MBD5 CDCA3 ALKBH5 NME2 MYOM1 MAP1A AR FNDC3A ZW10 STK11IP WSCD1 TMED9 RAB29 FAF2 ANKLE2 RAB23 SLC17A9 PDHA1 FABP1 CAPNS1 SMURF1 OSBPL9 WDR75 SAR1A COX8A VIPAS39 STX18 ACKR3 WASHC5 UBE2A MTDH LMCD1 SPG11 GOLGA3 VEZT UGCG RABAC1 REEP2 RABL3 OBSCN RBSN VPS18 SIRT2 EXD2 WASHC3 ACTR10 VAMP2 TMOD3 RETSAT HSPB1 UBAP2L THOP1 NMUR1 TYW1 TEX2 VPS8 FANCA YKT6 VPS45 ANKRD50 STXBP5 VPS33A BORCS5 TXLNA CAMLG MIOS AAAS SEMA4C RUFY3 GLUL HILPDA FAM13B GRAMD1A SLC35B3 NBAS HS1BP3 FANCL RNASE2 TOR1AIP1 PSMB10 UBE2J1 LRIG2 UBE2Z RALGAPA1 WASHC4 SLC39A10 SNRPB2 OSBPL1A SNRPF GIGYF2 BOC MAPT MCAM NDC1 SNAPIN PRKACA C5 VPS26A DEF8 MAPK11 SMCR8 PGK2 BORCS6 KIDINS220 C19orf25 SNX29 TMEM209 STX6 NECTIN2 LEMD3 ARFIP1 SLC30A7 CHP1 TRIM13 COXFA4L2 SNX1 DNAJC16 MYBPC1 KRCC1 PRR11 RPS6KC1 IGH PDZD8 B9D1 ATP1B2 MYH11 GCC1 PUM2 DENND4C USP32 TEX38 PPP3CA NUP35 PGK1 TMEM203 ALPK1 CYB5R1 SLC1A3 IHO1 SAE1 UBE2E2 STBD1 SEC24A FYCO1 ANKRD27 VMA21 PIGK SNX4 GPAT3 MYLK ARMCX2 MAPK15 MEX3C GLE1 CALCB SCIN NPEPPS SCAP FGF7 MBOAT7 RTN3 NDUFB9 WBP11 ANGEL1 ITPKC GOLGA2 YIPF3 ADGRL2 IL9R SUN1 NEFM ACTL6A COG6 P2RX5 SCAMP3 TMEM39A TUBA8 KIAA1549L MXRA7 LAMTOR4 CDK5RAP1 RUFY2 CHAF1B RHBDD2 DZANK1 DOCK3 CHML RRBP1 TEAD4 PPFIBP1 ABLIM3 TMEM201 ZCCHC17 DNAJC1 CTDSP2 TMEM106C TNIK INF2 CTSK HHAT SACK1B CCDC47 NRG1 SLC30A5 CRNKL1 STX7 LRRC17 BNIP1 YIPF1 KRT73 BLTP3A PIGU E2F1 NETO2 KIAA0319L GPHA2 DOP1B TCP1 PRKD2 VAMP7 CCL2 ADRB2 IPPK SLC35E1 VKORC1L1 AKR1E2 MSTN FAM20B SNPH SRPRB SLC37A4 CLINT1 COG3 ATL1 ADAMTS7 HSP90AB1 UBD VPS11 LRIG3 UBE2E3 HPR ASB2 ATP4A TOR1AIP2 PIGT STAM LRCH4 NUP93 SNRPD1 TMEM38B SEH1L RINT1 SCD5 DPF3 GABRA5 STIM2 TENM1 HEATR5B ZDHHC13 ENO2 TMEM39B VPS26B CLN5 GMIP KDELR1 BET1L ZBTB17 STX5 RRAGA NUP42 U2AF2 TMEM43 SGTA TMEM106B RAB11FIP5 NAA10 SLC35C1 SLC33A1 PPM1K PEMT VPS13B DOCK6 ARFGEF1 TACC1 VPS41 ANKS6 ZFYVE27 ZNF189 TPD52 RAC2 GRIPAP1 PDE8A GORASP2 KXD1 RIMS3 SNIP1 CHST3 THAP11 SNX19 SEC16A HSF2BP DNAJC13 WDR41 FAM135A RNF103 CNP BAG3 GPRIN1 PARP16 EMC7 ATP9A SLCO1A2 SYNGR2 SRPRA PRKG1 SLC4A7 SNAP23 OSBPL11 TREM1 WDR81 GOT2 DENND4A SUPT3H PKMYT1 STK3 CISD2 SLC35A2 TRABD PDXDC1 GPM6A LYST MARVELD2 RIC1 RABGAP1 PFKP VAC14 SCFD1 MEGF8 FANCF TYW1B FCGR3B TDP1 CLUH EVA1B MAPK8 HPS4 DKKL1 SEC24B MACO1 STX12 ARFGEF3 APPL2 LACTB2 DDX54 SLC38A2 STAT2 ATF6B EMC8 DNAAF2 KCNQ1 PREB OSBPL8 FAM171A1 RFWD3 DHX29 ACTRT1 LSM4 KHNYN OSBPL10 MTMR4 RNF14 ARMC10 GDF5 KCNK3 SCN1A TRIP11 ISG15 HES1 LRCH3 SERPINB10 DHRS7 CD93 SYNJ2BP CDKL2 CKB NAA16 TMCO1 UBE2D3 BICD1 HPS3 ARFGEF2 SNX11 TEX264 CLVS1 ESYT2 MTSS1 GPR26 NEO1 COG4 VPS35L ANKRD46 CD163L1 PSMB7 SREBF1 MOSPD2 STARD3 RTN1 MRPS10 EMC6 PNPO PGRMC2 WDR59 MAP2K7 MYO19 PLEKHM3 KTN1 FGFBP1 NR2C2 CPNE8 NKAP GOPC SLC25A19 ALAS2 ST7 CLDN7 CEMIP2 HSPA1B CAPS BAP1 LAMTOR3 TMEM214 CPA3 AKAP11 ALDH2 PIK3CA LRIG1 PLXNA1 RNF34 LNPK GFAP C1orf210 PCDH7 WDR46 TMF1 SCAMP1 FMN2 GOLGA5 CDKAL1 WDR91 UBXN4 TMEM131L RASAL2 USE1 REP15 KIF1A TRIM31 GSK3A RBIS CLCC1 UBE2J2 UVRAG LARP1B ARL8B SH3BP4 SNX17 TUBB HSP90AA1 MAP2K5 SYNE2 UBXN8 RUNDC3B ZFYVE9 UBE2G1 PEX3 LEPR VTI1B SCFD2 NAXE LRP8 UBQLN1 SMAD4 GOLGB1 TMEM87A SNTG1 MAP3K12 SLC7A2 SLC1A4 VRK2 VPS37A DCTN4 FXR2 RHOU TMEM131 TRAPPC2 LAMTOR2 PHYHIP RHBDD3 WDR7 PSMD8 PDK1 DMXL1 FZD5 APBB2 NFKB1 TBC1D22A EMC2 SNAP47 ACBD5 EMC4 SNX2 SNX30 GPHRA POLR3A SCYL3 PDK4 ZNF681 ATP6V1F CDK5RAP3 SRSF4 LAMTOR1 ITGAX VPS26C ANXA5 RABGEF1

Column: mmc4.xlsx-Sheet1-Unnamed_2
Genes (591): HEATR6 MYCN RPN1 CSE1L ELAVL1 DYNC1I2 TUBB4A NLRP14 FOXL2NB H2AC18 TMSB4X DDX3X DUSP22 NME1 SMC3 CDC40 EEF2 S100A9 MATR3 H3C12 CACYBP PRMT5 SLC25A1 SNAP29 IGF2BP2 ACSM6 FASN CCND1 ATG101 PABPC3 WHAMM DAP3 BAG2 FLNC RPS8 MT-ND5 RPSA KIAA0232 CDSN CHKB KHDRBS1 MRGPRE DPH6 HSPA6 MARCKS ERCC8 SON PSMD1 HSPA5 CA2 DDX17 PSMA2 MIS18A KCNH3 NONO NPM1 SDHA ACSL3 EDC3 RPL7A DNAJB6 H3C3 EIF4A3 CCT3 EFTUD2 P4HB FLNB AMY2B GLRX5 IFIH1 TNF DNAJA1 SLC25A13 CIRBP NUP210 ULK2 PMPCB DBT CCT5 SLC1A5 ARHGDIA TLR9 IL13RA1 CALU RHOT2 DAAM2 ATP2A2 CCT8 MICALL2 HADHA SET MDH2 PLS3 STK38 NDUFS1 TNFRSF1A ELMOD1 APOE RAN RPL11 SLC6A1 PSMC5 H3C1 HSPA2 RPL18 RPS15A MRPS28 AKR1B1 PSMC2 PDCD6IP PPIB ATP5F1C NLRX1 RPL13 FXR1 ACLY RPS9 RPL7 MAGED1 MTNR1B SUCLA2 PABPN1 HNRNPH2 PPY COL1A1 PSMB6 CAD LONP1 IGF2BP1 VCL H1-0 DIS3 ACACA PPARG IST1 TRPC4 RDX XRCC6 PCK2 CALR MIGA2 DIABLO NR4A3 GAS2 FOXM1 IFNL3 JMY TLN1 P2RY4 PSMA7 TRPC5 EIF3B RPS2 ALDH7A1 TGM2 APLNR ERCC6 PCCA EZR PSMD3 DHX16 EEF1A2 SF3B2 PSMA1 MCM7 RPL35 KMO SRP72 IQGAP1 LMNB2 DYNC1H1 ADRM1 SLC25A36 NUCLEOLIN EIF4A1 YWHAG RBBP4 DHX9 MARK2 ABCB1 LARP1 LDHB ABL1 SNCAIP UCHL5 PCCB HYOU1 RBM39 HSPG2 PARP1 SFPQ FANCG OR13C4 PPP2R1A NTPCR COG1 TRIM32 SMC4 GPC1 MS4A4A SCN5A APTX CCT6A STIP1 SNRNP200 AFG3L2 DROSHA IARS2 UTRN ZNF185 IGFBP3 IDH3G HMOX1 DDX47 RBCK1 RPS16 DSG1 SPC24 EPG5 ATP13A2 PSMB5 RASD2 MCM5 MYH10 PKM UBL4B RPN2 PRDX6 ATIC APOL1 PDK2 HDLBP SLC39A1 RPL12 MRE11 HNRNPA1 S100A8 PKP2 MYO1C RPL24 MRPL35 AIFM1 ALDOA EPHA3 H3C10 TMEM11 PARK7 CNOT7 HADHB PAICS CCT7 IRS4 MRPL49 PA2G4 CANX RANBP2 SLC25A3 TRIM28 MCM6 RAB5C PRKCSH ATP2B3 IRAK1 ARF1 ERAL1 HNRNPA3 MCM3 EDC4 UBQLN2 SERBP1 RPL8 KHSRP FARSB MIEF2 TRPM2 ZBED3 ACTG1 TKT RPL26 FKBP4 CYC1 HNRNPM H3C4 PDIA4 FUBP1 NDUFS2 TPM3 CHD6 SELENOI SRSF2 TDRD12 GAN NUMA1 C4A CHGA IGF2BP3 ACAA2 ABHD11 CASP8 TP53INP1 PRKDC AGK LRRFIP1 PSMA3 MRPL3 OSCP1 TPM1 HDHD5 SPAG9 MCM4 CSTA POLRMT RBBP7 RPS20 MRPS7 NTN4 MRPL37 SF3B3 RPL27 NDUFS4 PSMD2 RFC4 PSMB3 LCN1 GPI OCIAD2 GCNT2 PSMB2 HAND2 MCCC2 STK32A DDX6 RPS14 SCO1 CBX1 ACTN4 PMPCA CCT2 TPI1 RPL9 ATR MAOA RPS25 HNRNPR PTCD3 PSMD4 NADSYN1 PPIA RPS6KB1 PRP4K ANXA2 ASPSCR1 P2RX7 APLN RPL4 IL6R RPS19 SUCLG2 CHD4 RPL27A KDR FOS SATB1 STING1 C4B NBPF3 CTTN BCLAF1 UQCRFS1 RPS7 PABPC1 RPL26L1 MLLT3 PABPC4 SHARPIN CISD3 LEPROT HSP90B1 DDX21 GMPS MTHFD1 HNRNPL INA EIF4B UBA5 SSB S100A7 RGS17 IMMP1L UBE2V1 USP4 CLTC PSMC1 CLPB MRPS22 ZC3H14 RACK1 MAGED2 CLU MGRN1 NF2 XIAP PACRG RPL21 PRDX2 CETN1 PFN1 TACC3 ITGB4 PRPF6 DLAT RPS6 MOV10 MRPL12 SYNCRIP MSN MRPL28 SND1 HSD17B10 TUBB1 RBM14 GSN LMNA SSBP1 LRPAP1 PFKFB3 PRSS1 TGM3 ABHD5 RPS3 NUPR1 MSH6 CDK2AP1 IMP3 HNRNPH3 FLG PDIA6 CPT1C CLPP UBA1 DSC1 GSPT1 ARAF CAPN1 RPL14 H3C8 DNAJC3 H3C6 RPL5 CHCHD6 CALML3 HNRNPA2B1 TSGA13 FOXO1 RPS3A CNTNAP4 MMP2 IRF3 PSMB1 ASNS RACGAP1 CLPX H3C2 STUB1 TUBA1B RNPEP LMNB1 LGALS1 PRELID3A NBN ZYX AHCY UBL5 H3C7 SLC25A11 DNAJA3 CCT4 EIF3L RPLP0 SNRPB SCRN1 GNE TMEM59 DDX41 HGH1 RPL23A RBM8A HNRNPF RPL19 TUBA4A CALM1 PPAN ATP2B1 CEP55 PSMA5 LRRC46 SRSF1 MYO6 FAM131B ACTA2 RPL10 RCN2 COX6B1 EIF2AK1 HDAC3 PSMA6 IDH2 HNRNPC ARCN1 FABP5 TRAF2 IL1B CTSD ILF3 ANXA6 MUCL3 ATRIP ATP1A1 SRSF7 CD44 MRPL13 EPRS1 DHX38 BRCA1 FLNA SUPT16H KCNAB2 RPL22 TMEM150B EPAS1 IMPDH2 CBX3 MRPL41 PCM1 DTWD2 NAGA H3C11 RPS18 GANAB NACA CHGB CA7 PSMA4 SMC1A PPP1R12A DDX5 YWHAQ RPL6 USP19 AGPS SF3B1 HNRNPK UBE4B NPC2 CASP14 TUBB6 MYLK3 AK4 PACS2 PRDX1 TUBB4B IMMP2L HNRNPH1 DGKZ MCM2 LARP7 CUX1 PSAT1 ATP5F1A AMOT KIF1C ZNF787 GJB1 CFL1 HNRNPU RUVBL2 C1QBP IL6 ACTG2 EIF3A KLHL9 CTPS1 ATG9B NR3C1 GART NDUFS3 EEF1G IKBKG RPL17 SART1 RBMX

Column: mmc4.xlsx-Sheet1-Unnamed_3
Genes (587): FGF10 CDK14 BIRC5 UFL1 H2AJ TP73 ZNF688 ZBTB44 CYB5R3 GNL3 TSBP1 CNOT1 AIMP1 ATP5MF ANGPTL7 TUBA3D RBM33 H2BC9 RPS11 MRPS15 PSMD7 PPP1R17 TEC MRPL52 LTV1 GRK6 PIAS2 TMEM120A MOB3A MOB3C GLRX2 MIS18BP1 SFR1 ATF5 IFT88 IL7 TENT5D MYBBP1A DHX15 CXCL12 INPP5K TCF25 PLA2G6 DRAP1 GMCL2 RET CHMP3 DNAJC11 PSMD11 KLF4 HPF1 MAGEE1 NVL PSMC4 MGST2 STAT6 IPO9 NKD2 S100A13 TMED10 IL4 CTNNBL1 APOO KARS1 GARS1 INKA2 RORB MARCKSL1 ACVR1 TSLP ODF2L WDR77 RWDD4 PPHLN1 NOP58 CHCHD10 EIF4G1 GPAM SOD2 BOK CASP3 TEX29 MED22 SNX33 ZMYM5 MAP2K6 VARS1 CASQ2 UFM1 PALM2AKAP2 ENDOG U2SURP ATP5PO CDC20 EPHB4 H2BC14 EGFR NFIA APOOL CCDC88C NDE1 CILK1 RPS19BP1 TMEM147 RGS22 SPRY2 MED27 GLIPR2 H2BC12L PSMD9 RPL29 UFC1 MAK ZUP1 PPFIA3 H2BC13 CGN AKAP19 ZNF462 H2AC25 NDRG2 RBM15 SHKBP1 CAPN5 C1orf105 HMGCS2 DHX8 SLC25A26 ECD CXCL9 PUSL1 TUBG1 UXT SEMG1 RSL24D1 KCNAB1 PARP2 SUGP2 APOBEC4 SHMT1 GSK3B ARMC1 COX6A2 GGCT GLCE DNAJC30 PRKACB THRAP3 BUB1 GET4 PRKCB CCBE1 KIF12 CKAP2 NPLOC4 C1orf35 H2BC3 RAB35 GCN1 MPZL1 PCBP2 MYO1B LIMK2 TRIM44 KPNB1 PSMD12 RPS24 PHLDA1 HDAC5 ILKAP MRPS31 ERICH2 COLEC12 SRPK3 FLG2 PRPF31 H2AC6 CEBPZ TBC1D9 TC2N SMPDL3B EIF5B PRKAB2 MMP8 RPS26 STYX MT-ND4 GPER1 TRIB3 ACVR2B PSMF1 H2AC11 COXFA4L3 HAX1 MRPS23 CUL1 TFAM GNLY RCC1 PCBP1 UBR5 H2BC18 SPATA4 ERBB2 NUFIP2 ZC3H15 MRPL21 UBE2E1 PRMT1 NUDT16L1 KIAA1586 ACOT8 CYB5B C22orf31 GNL2 PUF60 H2BC11 FUBP3 CLN8 ZNF804B BAD PRRC2C THAP7 UBE2O KHDRBS3 LYAR ZNF746 H1-4 PPP1R21 PTPRN TOM1L2 GATAD2A PLP2 SFXN1 PNRC2 SHROOM3 KRT6C SPCS2 PHGDH SEPTIN9 ANP32E BANF1 H2BC26 MDK NEK1 SUMO2 AMOTL2 ST13 NCDN CLIP3 CHMP4B H2BC17 YBX3 HMGB2 OR14K1 GSDMA SMARCD1 PSME3 CAT PRKCA PIM2 ZC3H3 BCKDK PIWIL3 RPL36A ZFYVE21 EIF4A2 CPEB4 RRP15 TMEM14A FARSA AKT3 MRPS27 H2AC7 ALKBH3 FGF13 CEP112 ZNF558 PPP1CB TPM4 HNRNPCL1 PDE4D SMOC2 PGAP4 CCN2 PSMD6 NKTR PDE12 ABCF3 RECQL4 DDX10 H1-2 ATXN2L MRPS18B PRRC2B SRSF9 MARK3 RADX SRRM1 RBX1 MYO9A RGS1 EPHB2 PRPF40A AKT2 RPL3L ABCF2 YIPF6 H1-3 ACTC1 HTATSF1 CILP2 VGF C11orf16 QKI PABPC1L MYL12A RAB32 UBE2M EPPK1 RPS12 MPP3 ATAT1 TMEM107 PDGFB PDCD7 MRM3 MTIF3 PLD2 ZNF326 LRRC20 FYTTD1 DNAH14 RALA ASPH POLR2K SDCCAG8 HMG20A PNOC SEC16B TOLLIP IRF2BP2 PSMC3 TAF9B TEX10 CDK10 XRN1 GPKOW AFDN ZC2HC1C LGALS3BP TMPRSS5 SS18L2 LUZP1 NEDD4 H2AZ2 FUNDC2 NOP2 PSME1 FBL WRNIP1 GEMIN2 SLAIN1 AKAP14 VRK3 TIMD4 HADH LIMA1 LIMCH1 UROD TBKBP1 APOBEC3C RBM23 IKBKB MISP MRPS14 COL5A3 LGALS7 MT-ND1 ZKSCAN8 AHNAK REEP3 RPL30 TMOD2 TECR DNAJB12 CALML5 TERB1 SRSF3 MTUS1 ACSL1 EPHB3 FCF1 CMTR2 MITF PNO1 SARM1 SRM NEDD8 MTCH1 RBM25 MEST PSMB4 IL10 PSMD13 TUBB2A USP10 FGFR1 H2BC21 SACS SLC25A6 IARS1 NOP56 FOXO4 MAPRE2 H2AC12 LIMK1 H2BC5 BRIX1 NFIC RPL22L1 CCDC186 GPM6B USF1 MBNL1 PRKCG SPDYA PSMD14 ZNF574 MMP13 PRKAB1 CAMK1 CHMP2B RBM27 H3-3B UFSP2 MNDA MEF2D NPHP1 H2AC14 MRPL27 FBXL2 KIFC3 MPG HEATR3 POLDIP2 RRP1 PRAME CASC3 SRSF10 H2BC15 SF3A1 H2AC4 SNRPA AATF RPS6KA3 SREK1IP1 PIM1 LETMD1 TANK SBSN PLD6 MTA2 JADE2 TMEM237 HMG20B H2AC20 MPRIP FMOD PYCARD PAFAH1B1 SELENOK MUTYH PAK6 PSMC6 KRT18 NANS RPL15 AKIRIN2 ERG28 SCARA5 H4C1 GBP2 TBPL1 MTFR2 TGIF2 CLHC1 EEF1D MYOG TECRL YBX1 SLC18A2 DNAJC7 IFT74 DHX40 S100B KCTD3 BLK RFC1 PSMD10 H2AC1 RNF20 H2BC12 TAB2 CPAP RRP12 CCNE2 CCDC60 BUB1B SPECC1L MAOB INTS7 DNAJA2 LARS1 YPEL5 RAB39A CHCHD2 PCBD2 NAT10 PIP MET FGFR2 RPS27 SNAP25 ORC3 KIFC1 MAP1S S100A16 SRRM2 ZC3H13 TMEM128 ACTA1 OSTF1 PRICKLE2 RPL23 DHRS2 PLP1 GGA2 GORAB ASPHD1 SRCIN1 LRRC8E FHOD1 C1orf115 ACO2 HSDL2 FN1 AK8 DOHH PIEZO1 HNRNPAB NOS3 RAD23A RPL37A USH1C MRPL18 KCTD14 PSMD5 TMEM134 SAMHD1 H4C11 CFAP300 UBAP2 CLOCK TLE3 NUMB SRP68 VAT1 MICOS13 PSME2 ZNF684 PIGY RALB RPL10A WDR18 SHMT2 CSNK1E ACSM3 SKP1 PAAF1 RALY PFN2 SLC7A6OS OLFML2A PRPF19 PNN RARS1

Column: mmc5.xlsx-Sheet1-Supplemental_Table_5_CytoHubba_analysis
Genes (14): BAG3 DDX3X ABHD5 RETREG1 KLF4 PPARGC1A MYC GABARAPL1 BNIP3 COL1A1 MCL1 PIM1 RAC2 PYCARD
